Paper: PMC12090520
Source: Rummagene, which extracts columns of genes from supplementary tables. Genes are given as human symbols even where the study used another organism, and not in the table's order.

Column: 12967_2025_6576_MOESM1_ESM.docx-1-Gene_name
Genes (5): CCR7 CCL5 CXCL11 GAPDH CXCL10
